Gene lists read by software from the paper's tables and supplementary files (Rummagene). Names were converted to human gene symbols, whatever the organism studied; row order is not kept.

Genes (8): CXCL8, HMGCR, LDLR, MMP9, PCSK9, SREBF2, TAB3, VCAM1
Column: 13046_2017_Article_490.nxml--Gene_Name
Caption: (TaKaRa, Japan) from RNA of 500 ng. Primers for PCR were shown in Table **1**  Primers for PCR used in this studyPCSK9LDLRSREBF2HMGCRIKKαTAB3MiR-195VCAM1MMP9IL8TNFαIκBαP100β-actin

Paper: PMC5242086
